Gene lists read by software from the paper's tables and supplementary files (Rummagene). Names were converted to human gene symbols, whatever the organism studied; row order is not kept.

Genes (5): EIF2AK1 EIF2AK2 EIF2AK3 EIF2AK4 PPP1R15A
Column: ERR-0184-2020.nxml--Unnamed_0
Caption: little effect on PPP1R15A and most likely antagonises the UPR through other mechanisms [67] (**table 2**)  Integrated stress response (ISR)-modifying drugsISR inhibitorsPERKHRIPKRGCN2eIF2βISR activatorsPPP1R15APPP1R15A and B

Paper: PMC7116220
